Gene lists read by software from the paper's tables and supplementary files (Rummagene). Names were converted to human gene symbols, whatever the organism studied; row order is not kept.

Genes (13): DCX, DLX1, DLX2, DLX5, DLX6, GAD1, GAD2, GAPDH, IFNG, IL2, IL6, LIF, TNF
Column: srep19003.nxml--Gene_Name
Caption: the housekeeping gene GAPDH. The primer sequences of the target genes are shown in **Table 1**  Primers used for qRT-PCRGAPDHIL-2IL-6LIFTNF-alphaIFN-gammaDLX1DLX2DLX5DLX6Tubb3DCXGAD1GAD2

Paper: PMC4707470
